Source: Rummagene, which extracts columns of genes from supplementary tables. Genes are given as human symbols even where the study used another organism, and not in the table's order.

Genes (6): MAX, NF1, RET, SDHA, SDHB, TMEM127
Column: NIHMS64521-supplement-SuppTable2.xlsx-Sheet1-Unnamed_4
Caption: in human SDH-mutated paragangliomas and pheochromocytomas with respect to SDH-unrelated tumours (Fig. 3c and **Supplementary Table 2**)

Paper: PMC4591470
